Paper: PMC8260838
Gene lists read by software from the paper's tables and supplementary files (Rummagene). Names were converted to human gene symbols, whatever the organism studied; row order is not kept.

Column: Table_1.xlsx-Supplementary_Table1-Table_S1_60_genes_related_to_ferroptosis
Caption: Ferroptosis-related genes obtained by summarizing previous literature (22–24) and were provided in **Table S1**  Click here for additional data file
Genes (60): ABCC1, ACACA, ACO1, ACSF2, ACSL3, ACSL4, AIFM2, AKR1C1, AKR1C2, AKR1C3, ALOX12, ALOX15, ALOX5, ATP5MC3, CARS1, CBS, CD44, CHAC1, CISD1, CRYAB, CS, DPP4, EMC2, FADS2, FANCD2, FDFT1, FTH1, G6PD, GCLC, GCLM, GLS2, GOT1, GPX4, GSS, HMGCR, HMOX1, HSBP1, HSPB1, IREB2, KEAP1, LPCAT3, MT1G, NCOA4, NFE2L2, NFS1, NOX1, NQO1, PEBP1, PGD, PHKG2, PTGS2, RPL8, SAT1, SLC1A5, SLC7A11, SQLE, STEAP3, TFRC, TP53, ZEB1
